Paper: PMC3535725
Gene lists read by software from the paper's tables and supplementary files (Rummagene). Names were converted to human gene symbols, whatever the organism studied; row order is not kept.

Column: supp_JME-12-0083_Supplementary_Table_1_Microarray_Data.xlsx-NDC-1022-Unnamed_1; supp_JME-12-0083_Supplementary_Table_1_Microarray_Data.xlsx-NDC-1308-Unnamed_1
Caption: Supplementary data
Genes (39): ACTA2, ACTB, ADAMTS14, ADAMTS8, AEN, AURKA, C6, CALR3, CCL1, CCL11, CCL22, CCL8, CDC25B, CDCA8, DNER, FEN1, GADD45A, GAPDH, GDF15, GINS1, GTSE1, GZMK, IFNL2, IL20RA, IL23R, KIF20A, MBP, MCM10, MCM4, MCM6, MCM7, MOG, OLIG2, ORC1, PIF1, RFC3, TMEM108, UBB, UBD

Column: supp_JME-12-0083_Supplementary_Table_1_Microarray_Data.xlsx-NDC-1352-Unnamed_1
Caption: Supplementary data
Genes (39): ACTA2, ACTB, ADAMTS14, ADAMTS8, AURKA, C6, CALR3, CCL1, CCL11, CCL22, CCL8, CDC25B, CDCA8, DNER, FEN1, GADD45A, GAPDH, GDF15, GINS1, GTSE1, GZMK, IFNL2, IL20RA, IL23R, KIF20A, MBP, MCM10, MCM4, MCM6, MCM7, MOG, OLIG2, ORC1, PIF1, RFC3, SPC25, TMEM108, UBB, UBD

Column: JME120083.nxml--Symbol
Caption: with either the E2 analogs or 10% DMSO at concentrations of compound specified in **Table 1**  Distinct gene expression patterns in human tumor cell lines induced by the E2 analogsDNEROLIG2MBPMOGIL23RTMEM108AF251047IL20RAIFNL2CDC25BMCM6FEN1MCM4MCM10ORC1LAURKAGTSE1SPC25MCM7GINS1PIF1KIF20ACDCA8RFC3GDF15CALR3GADD45AGzmKAENCCL11C6CXCR2P1ADAMTS8ADAMTS14CCL22CCL1CCL8ACTA2UBBGAPDHACTBUBD
Genes (39): ACTA2, ACTB, ADAMTS14, ADAMTS8, AEN, AURKA, C6, CALR3, CCL1, CCL11, CCL22, CCL8, CDC25B, CDCA8, DNER, FEN1, GADD45A, GAPDH, GDF15, GINS1, GTSE1, IFNL2, IL20RA, IL23R, KIF20A, MBP, MCM10, MCM4, MCM6, MCM7, MOG, OLIG2, ORC1, PIF1, RFC3, SPC25, TMEM108, UBB, UBD
